Paper: PMC13796960
Source: Rummagene, which extracts columns of genes from supplementary tables. Genes are given as human symbols even where the study used another organism, and not in the table's order.

Column: v1.xml-Table_1-Target
Genes (5): EIF4A1, KIF18A, ROR2, RUNX2, SMARCAL1

Column: 41416_2026_3572_MOESM1_ESM.xlsx-ST1_-_Targets-Intracellular_osteosarcoma_targets
Genes (93): ADCK1, ALPL, ANXA1, ATR, ATRX, AURKB, AXIN1, AXL, C1GALT1, CADM1, CAMK2B, CCNG1, CD248, CD47, CD55, CDK12, CHEK1, CSPG4, CTLA4, CTSL, CXCR4, DEPDC1, DHFR, DLG2, DNA2, DNMT1, EDNRB, EIF4A1, FOLR1, FOSL1, GJA1, GPC3, GPNMB, GSK3B, HDAC9, HSPA1A, IDO1, IGF1, IGF1R, IL11RA, ITGB1, KDR, KIF18A, KIR3DL3, KMT2E, LRRC15, MAGEA4, MARCKS, MCAM, MDK, MDM2, MET, METTL3, MMP14, MRC2, MTOR, MYC, NOD2, NRP1, NT5E, ODC1, OMA1, PDPN, PPIF, PRRT2, PTK7, RB1, ROR1, RUNX2, SEMA4D, SFRP2, SKP1, SKP2, SMARCAL1, SSRP1, STAT3, TBL1X, TGFBR1, TH, TLR4, TLR8, TLR9, TNIK, TOP3A, TP53, TRPV1, TYMS, VDR, VEGFA, WEE1, WNK1, XPO1, YBX1

Column: 41416_2026_3572_MOESM1_ESM.xlsx-ST2_-_Therapeutics-Target_s
Genes (85): ANXA1, ATR, AXIN1, AXL, CADM1, CAMK2B, CCNG1, CCR8, CD248, CD274, CD276, CD47, CD55, CHEK1, CTLA4, CTSL, CXCR4, DHFR, DNA2, DNMT1, EDNRB, ERBB2, ERBB3, FOLR1, GJA1, GPC3, GPNMB, GSK3B, HAVCR2, HDAC9, HSPA1A, HSPA5, IDO1, IGF1, IGF1R, IL11RA, IL15RA, IL18, IL2RB, ITGB1, KDR, KIR3DL3, KLRK1, LRRC15, MAGEA4, MARCKS, MCAM, MDK, MDM2, MET, MMP14, MRC2, MTOR, MYC, NOD2, NRP1, NT5E, ODC1, PDCD1, PDPN, PPIF, PRRT2, SEMA4D, SFRP2, SKP1, SLC6A2, SPAM1, SSRP1, STAT3, TBL1X, TGFBR1, TH, TLR8, TLR9, TOP1, TP53, TRPV1, TYMS, VDR, VEGFA, VIM, WEE1, WNK1, XPO1, YBX1
